Paper: PMC5033653 (part 19 of 20)
Gene lists read by software from the paper's tables and supplementary files (Rummagene). Names were converted to human gene symbols, whatever the organism studied; row order is not kept.

Column: NIHMS753666-supplement-2.xlsx-pVA07-GENE_IDS_CANONICAL
Genes (1848): MANBA, TPSAB1, SLC12A7, RGS14, SIPA1L3, DACT2, WDR87, GSPT1, YEATS2, MCC, SLC6A19, BIRC6, KIAA2013, DZANK1, CEP192, GPR39, ADAM21, DSEL, ZNF708, APOA4, FAM216A, COPZ2, MED24, SSTR5, HRNR, SAMD1, CCDC178, DENND1A, GRID1, DTNB, VIL1, TESPA1, CCDC91, PLA2G4C, SVIL, EIF3B, OR2T2, RIOX2, ASNSD1, ANKRD18B, NPHP4, POMGNT1, CYP2F1, TBC1D12, ARHGEF28, PDGFC, AGAP6, CNTF, ITGA3, PRR23D1, RERG, IRAG1, BRINP3, ROBO1, CSHL1, TMEM54, ZKSCAN8, CNTNAP3, LRRC45, ZNF541, QSER1, IGFBPL1, CLCN3, VPS11, ZNF333, ATXN3, C3orf52, INTS1, GRIA4, HTR3D, STAB2, WIPF3, GRM1, JRKL, FREM2, SLC3A1, SPTA1, ZFHX3, FNBP4, FAM90A1, ZAN, GARIN1B, OR2F1, PDE4D, KLLN, TAS2R42, TPPP2, CARMIL3, SLC36A2, PAWR, CACNA1S, GLDC, COL21A1, TEC, KMT2B, CTDSPL, RYR3, USHBP1, GSDMC, MYO9A, SLC6A11, GLP1R, ARMC3, HAGHL, MUC22, LIAT1, NUTM2D, SRRM2, KRT8, ZNF443, SBF1, FBXW5, ROBO4, ZNF93, SMARCD1, ADAM28, PLEKHG5, SPATA20, SLC38A10, ADAM8, AKAP13, ADAM18, KNDC1, TENM4, NOMO1, SLC25A36, HHIPL2, SLC27A5, ANKRD26, TALDO1, OFD1, BNC1, METTL18, TMTC4, SLC1A7, DSG4, PCCA, KRTAP4-8, SCUBE2, OR5H15, AP4S1, PEX12, ALG13, DNHD1, TRIP11, DDX24, HLA-B, PENK, PBXIP1, CDYL2, OBSCN, GPD1, CREBBP, DENND5B, PRG4, RNF114, GHRHR, LHCGR, ECE2, C22orf15, MTBP, SLC16A14, KRT25, CNOT12, ZNF184, TCERG1, CFHR2, PRSS21, ATP13A5, PRDM9, PSMD8, TREM1, NCAPH, ALDH3A2, COIL, OR5I1, CKAP4, LZTS1, C8A, CLEC4M, VPS13C, ANKRD31, VWF, FZD2, DDX31, FOXK1, LMNTD1, ACTBL2, ANXA10, EXOC3L1, TM9SF2, MIGA2, OVCH2, ZNF205, PLBD1, NUDT19, LRRC17, PYDC2, FAM174A, ST6GAL2, PKP2, CFAP43, GPR150, GALNT6, SCAF11, KCNK6, EFEMP2, LY6G6C, ARHGAP4, WNT6, ZFPM2, TRAF2, AP5Z1, PCP2, TDRD5, RRP7A, VSIR, POLR3A, DGAT1, IRX1, ENPP7, SEC61B, ZNF283, SLC4A4, CELA3B, SIX1, PRKRA, MAG, PPP1R3A, KRT10, NYAP2, FAT4, SYNE1, C16orf89, SPATA2L, PRAMEF1, THOC1, CAND2, ADGRB1, FUT3, DGKQ, MAB21L4, OR10H4, FCHO1, PLCB3, FGD5, CYP4B1, ZNF629, FSCN3, CRNKL1, HCN1, REEP6, PCDHA11, CTDSP2, KRT19, PDK1, SMC4, OR13D1, SPTBN2, MUC3A, CDC42EP1, ITGAM, ZNF469, LGALS12, PILRB, DCAF8L2, MEPCE, CAPRIN2, ZNF587, ZDHHC11, MRPL52, ARMH4, RIC8B, WDR53, USP32, ABCB1, KLC3, ERAP2, ESYT2, PRMT3, ZFP1, NUBPL, EPS8L3, FGG, DEF8, FSTL4, COL6A1, WDR41, CACNA2D2, ZNF649, ANP32A, ENDOD1, NRG2, NOD2, DLG2, QSOX1, ZNF37A, ATP12A, KRTAP10-6, VEPH1, HIRA, NPAT, LRFN1, INTS4, BNIP5, MLH1, ARHGEF5, CSF2RA, BMP8A, SLC26A4, SEMA7A, ZNF747, OR2T34, SIMC1, TNFAIP1, SDF2L1, SCN4A, LRTM3, ID4, KMT2E, LY6E, LRRFIP1, MAML3, KDM8, SS18L1, ZNF227, ZNF540, ZFR2, FASLG, JMY, AP1M2, LSMEM1, HIF1A, AFF4, OTOA, ITPKB, FREM3, CLCA4, LAMA4, PPP5C, RTL4, SCARA5, FCSK, WFS1, LPIN1, CANT1, CDON, RBFOX2, CFAP100, PYCARD, ZNF618, STUB1, PKHD1, SAAL1, TOPORS, PLIN5, AGAP5, CTBS, VGLL3, PTPRN2, VPS41, CCDC71, CUL4A, GPR137, SPATA31E1, MMP2, ASPM, NFATC1, KRT73, OCLN, RPS6KB2, KRT79, KIAA0513, KIAA0232, EVC, CLDN23, ITGB2, MX2, MACF1, ERICH1, PPIC, OR2T35, USP40, ZNF30, SIVA1, MYH13, FLG2, SMARCA2, OPN1LW, SEMA4B, FMO3, DUT, MAFA, ZBED6, PRAMEF2, P3H3, PEX14, OR6K2, ITGB1, WDR4, LILRB4, ATP8A2, RCAN3, FTMT, ZNF560, ZCCHC2, DEFA5, RNF40, USF3, DENND2C, TUSC3, ASCL1, CNBD1, DRC4, FOXD3, EFS, CORO1B, ECEL1, PABPC3, ZNF181, PCDHB3, GDF11, SAFB, CELA3A, NOMO3, TRMT11, PKD2L1, MUC16, CTAGE15, PARP14, PDLIM5, GGN, VSIG2, PTPRZ1, DCHS2, ACKR2, TNS1, ZNF534, CAPNS1, BPIFA2, CHRNB1, FOXE1, PMPCA, TRIM72, MAP3K11, DMBT1, ANKRD28, TRIM22, HSPG2, AAR2, MUC19, FAM76A, OR4L1, BPIFB6, RAI1, HYDIN, KIF26B, STAT4, XAB2, PDHX, DYSF, HOMER2, OR4S1, TNK2, GSDME, MEFV, PLCXD1, RORC, SEZ6L, MOGS, CPXM2, NRAP, C4A, PRDM2, TXNDC2, LAMA3, USP17L18, SLC4A11, CDH4, CEP55, POLR1E, PCDHA1, BRD2, NEFM, ATXN1, MICALL2, CCDC116, PEAK3, MCU, PRRC2C, TBC1D5, VWA5B1, ANPEP, ALMS1, NKX2-8, TTC7A, ANKRD36, NTRK3, RNF170, GADL1, ZNF236, SPRN, ALPI, OR9I1, ANO10, MCM8, BCR, PLIN4, RSPH6A, BPTF, HLA-DRB1, SCN1A, OR5AC2, DDX20, POTEM, ZNF578, CDK11B, C6, TECPR1, TRABD2B, TAS2R5, CARS2, ZNF620, ATRAID, TRIM23, OR2A4, BAAT, SLC20A2, HELZ, YLPM1, DHRS12, SP3, SP140L, SATL1, TNS2, TSTD2, ZNF571, MROH2B, VHL, GOLGA6C, MDH2, ZNF793, SOX3, PPP2R5C, C1QTNF9B, CLCN1, ZDHHC19, RNF44, SPAG17, NCAPG, VCL, NPEPPS, BMAL2, DNAH10, POP1, QTRT2, OR4F17, GBP5, WASF2, TCHH, CYB561D2, BRWD1, CDHR3, ARHGAP33, UTP18, ASXL2, HGFAC, GP1BA, IRF2, ZC3H3, MT3, PCDHB6, ARHGEF40, GOLGA8S, BCAR3, CAPS2, ATP2A3, DNAH11, CCDC81, RPL3L, PRPF40B, GPRC6A, WDR25, DOCK8, ZNF235, SLC18A1, BEND7, NFYC, KLHDC4, TMTC1, TRIP13, ERBB2, PEX5, ZNF850, ANHX, RSRP1, TERB2, SYNE2, ZFAT, TRAF3IP2, MICAL3, KRT86, ITGA7, RDH8, EXO5, LHPP, WDR36, TM2D3, VRTN, PSG9, MELTF, PKD1L1, ZNF827, SENP5, TSHZ1, GTF3A, LIX1, HP1BP3, NELL2, TRIM42, SDC3, TOR1AIP1, VANGL2, PDZK1, VWA3A, SMYD3, FLG, GAR1, DIAPH1, SLC33A2, STEAP1, OR51A4, ARSD, MROH6, KIF19, DRD4, SLC35H1, DUSP6, SLIT2, CACTIN, ELFN1, PPP1R9B, RP1L1, ZNF91, MTMR8, MUCL3, TMBIM6, PI4KA, GGT6, MGAM, CHGA, OR6C4, KRTAP4-3, CLBA1, ARHGAP5, IDH3A, NLRP10, PLXNB1, PATJ, SHANK3, MATN4, UTRN, FCN2, SSBP4, ESX1, GMPPB, PEG3, OR5B3, FFAR1, RTKN2, IL11, TAL1, LILRA2, RARS2, RIN3, KPRP, ASIC4, USH2A, DDX60L, RUSC2, MGLL, SRSF4, ELOA2, TIMCC, PKD1, PLEKHG4, MYOM1, NINL, CENPW, SCAF4, DMGDH, PPME1, GOLGA8T, PARP16, ABCC4, MXRA7, TMPRSS2, NPIPB5, NBPF6, CD163, ACR, FAM120B, KRT18, REXO1, MMP11, OR11H1, MOGAT1, MAP3K21, NAT10, SYCP2, BLZF1, SHROOM4, PRKDC, H2AJ, AHNAK, SPHKAP, KLHL11, TNIP3, F5, SLC26A11, TAF1C, PPM1G, PKM, RASA2, CLDND2, RRP12, PPP1R15A, HLA-DRB5, ABI3BP, POU6F2, KLHL20, LRRC37A, ZC3H13, A3GALT2, CDH2, MTUS2, LOX, MUC7, HGD, VSIG10L, HEXA, PSG8, HEXD, SLC25A29, LRP5, VWA5B2, SEC24B, SRSF12, PCDHA9, MYO1A, OR4F6, FRMPD1, PPL, ZNF71, DOK7, ZNF780A, FRMD4A, SPTBN5, TEKT2, ZNF721, LRRCC1, CHCHD6, RREB1, NOTCH1, HRG, IRF5, UBQLN4, IBTK, AFF2, NOP2, KISS1R, WHAMM, WDR17, ALOX12, CNTNAP4, GOLGA8Q, ARHGDIB, SLC1A6, TMEM128, FOXO6, CD101, LILRA6, HOXA5, WEE2, EVL, ZC3H4, SART1, TPH2, STARD13, TYRO3, TRIM56, RIN2, NPIPB15, USPL1, CXXC4, KCNJ12, CCDC59, SMG1, SYTL4, TAS2R40, CEP104, NBEAL1, PIGT, TRIM3, TBPL2, CASKIN1, PRB2, SLC25A21, S100A9, TAF4, CEACAM6, F3, COL6A5, SHC2, PRDM12, RGS1, POU3F4, TPRX1, CPEB2, AIMP2, TKT, FAR2, SLIRP, NCKAP1L, APOL1, TSPY10, TCOF1, TPO, RCN3, OR56B4, TRAK1, PRXL2A, DLX6, ZNF141, NID1, LRRIQ1, OR7A17, HLA-A, MTCL2, RANBP17, PPM1F, ZNF155, AIPL1, IQCE, TEAD4, FGL1, FOXD4L5, TAS2R38, KCNK15, POU4F1, PIK3CG, TRPC7, SHISA7, LMOD1, IFIT2, FOCAD, FBN3, ATG2A, ATXN7, ZDHHC5, FAM53A, GPC1, APRT, DYNC2I1, ZFHX4, USP42, NAALADL1, HARS2, IQGAP2, SETD1B, HLA-DQB1, SOX1, CNR2, PROCR, WDFY4, SORBS1, CALHM1, ZNF664, TTC21B, MSMO1, WWP1, TNRC18, OR8A1, EIF2AK4, AR, PAH, CTSZ, CORO1A, RECQL5, KRT15, CFAP46, ARMCX4, PLIN1, CEP350, TFE3, NSUN4, GH2, IFIT3, NUP205, PGK2, BTBD6, FBXO44, HR, CHAT, GRAMD1C, DDX49, GRM2, SLC22A1, ZNF559, LAMA5, ITGB8, OLAH, MYH4, EHMT2, KLC4, CCDC88B, ENDOV, SARM1, CATSPER2, SPDYE1, OR10A3, AZU1, ATAD3B, SYBU, IQCF3, PCNT, DHX33, MIEN1, ZNF284, OR52B2, GJC3, RGL3, KLK9, TUBA8, NSUN7, ANGPTL6, FECH, FGD2, TSC22D1, SDR9C7, EEF1D, PTPRG, TBC1D2B, SIRT5, TOM1, RFX1, TRUB2, PSD4, CCDC74B, PMM2, ZNF730, ITGA8, ANXA5, RTRAF, PDCD11, LRGUK, RALGAPB, MEAK7, IRGQ, RBM20, TUBGCP6, HAUS6, LLGL1, RNF19B, PAGE1, PLA2R1, GNGT1, PRX, DMRTA2, C8orf33, SELENBP1, ZNF175, NOP9, FSCB, ZNF790, CCDC175, RPRD2, METTL24, BAZ1A, CEP164, SFT2D3, RAPGEF1, CLPS, ERBB4, MRFAP1L1, ZNF142, KRTAP6-3, CLCA2, AEN, TEX15, CDHR1, SON, LNP1, GLIS2, MYH9, NUP210, SLC4A8, TENT5A, IL12RB1, PCDH12, KIF13B, RIMKLB, LXN, MON1A, DCLK1, PLEKHH1, GARIN4, CRYBB3, PDE6C, TRIM71, MRPS23, ITLN1, IL36R, PTPN14, STK24, MYL3, OGFR, C19orf47, FTO, CHRNA4, CSF3R, CHRD, FAM8A1, CYP4A22, VEGFB, RAPGEF2, AMELY, DUSP23, MUC5B, INF2, CBR3, C19orf18, SCEL, HABP2, XPNPEP3, BTN3A2, NPIPB11, SOAT1, ARL8B, FMO2, RAD54L, PCDHGA7, FURIN, CCDC150, EPHA2, ADAMTSL3, POTEE, CASZ1, ATAD5, MLLT3, AP4M1, MAN1A2, PTPRB, NXF1, LAMA1, MSTN, EVI5, DYNC2LI1, MYRF, TMEM132B, NUDT16, OR2H1, TRIAP1, EGFL7, IFT122, ATCAY, XPO6, SMC2, ANKRD18A, ADCY8, SLC2A4RG, ZDHHC8, ARID5A, CARD14, LRAT, PCNX1, C1orf94, VASN, RUFY3, FLYWCH1, PIGP, ITGA6, DDX51, HLA-DQA1, SKOR1, MAML1, CLEC4D, AP1G2, RELB, CEP85L, REXO4, CDH19, PFKFB3, ULK2, KRTAP9-1, PLXNC1, PDZRN4, OTULIN, RGPD4, MGAT5, LACC1, HTT, MTMR2, MAGEC1, CPVL, ZSWIM4, PSMB11, FCF1, SPOCK2, ADGRG4, INSL5, CUX2, WNT10A, PCDHGA11, SIGLEC14, MUS81, RGS12, MGARP, LMO7, KALRN, VARS1, PCDHGA4, TAPBP, SRRM5, IFI16, CFAP157, FOXD4L3, KRTAP5-4, SUPT6H, HLCS, UNC119B, CLEC18A, TPSD1, FARSA, DSG3, REEP2, SLC2A4, GOLGA8H, PTPRQ, FRMD4B, FAT1, AMIGO1, ALS2, SLC5A4, NCOR2, GLP2R, MMADHC, ATP8B3, ABCA12, ADAMTS18, ABCG5, ESF1, ARHGAP27, HARBI1, CPOX, SMLR1, BRD1, ERCC4, TYR, UBA7, NDUFA6, EIF3A, MRE11, MRTFB, PCM1, POLG, A2ML1, PDXDC1, PLBD2, KRT77, OR52W1, RPL14, ZNF732, ZNF302, ANKS1A, DENND10, KCNC3, SLC7A2, ZNF337, MECR, SLC51A, STK40, EFHB, MEIOSIN, ATG7, PNN, TBP, RFNG, SLC44A4, DGKZ, OR5H2, COMMD4, DRD1, NBPF1, LRRC37A2, SH2D7, DSPP, MRPS34, GPRC5C, AVEN, PIDD1, SOX9, TRIOBP, ZNF669, CEP290, ZXDB, PKN1, ZNF701, DBNDD2, TPK1, CTSK, RAPGEF6, NABP2, KANSL1L, SERPINB8, OR1M1, PCDHA8, ITGAE, UBR2, LTBP2, WNK1, SSTR1, SFI1, HRCT1, TNFRSF8, SPEM1, BRCA1, PRRG2, KAT2B, FBXO32, WDR83, UBXN1, ALPK3, BTN3A3, LRRK2, YIPF3, SLC45A4, RSL1D1, ZMYM6, MESP1, CIITA, GAB2, DAOA, OR5P3, SLC46A3, SLC9A3, PTPRO, THBS2, LAP3, DGKH, FAM20C, KCNH4, NUAK2, TAS1R2, CST1, MYO5A, LAMB1, SHANK1, PARP1, NAV1, SLFN12L, IGFN1, ZBTB4, MAPKBP1, SKIDA1, AFF3, GOLGA8O, SH3RF3, SLC44A2, CILP, SOX21, KIAA1614, NKPD1, BRD10, TTF1, KDM4C, ZNF550, COQ8A, PTTG1IP, RFLNB, PCDHB2, MYRIP, CHD8, TLL1, ZIC5, PHGDH, DLG5, TOP2B, TIGIT, TCP11, ACSL6, CCDC88C, WDR81, PCDHA4, NDUFV3, NRBF2, SAMD9L, ESRRA, LRP1B, ELMO1, SEPTIN6, MADCAM1, PRUNE2, SLC5A2, POU4F2, PIK3R5, METTL16, PCSK4, METTL13, DGKA, FOXK2, SLC9B1, CD274, TPM4, PARVG, AGAP3, NLE1, GZMB, TMCO4, CLASRP, PPP1R1B, KLK15, MEIS3, SIGLEC1, FAM186A, KRTAP10-4, KMT2C, E2F1, CCR9, ZNF880, CIZ1, MANSC4, SMARCA4, AFAP1L2, MUC4, MX1, ADGRG3, PIK3C2G, KBTBD3, SLC40A1, KRTAP10-1, MFGE8, GPR83, RNASEH2B, IL4R, NIPA1, WNK4, KTN1, SP110, MCHR1, KAZALD1, TRPM2, PTCHD3, DNAH1, PTPN13, STOML2, TNRC6C, SLC71A1, SLC25A41, TMPRSS11D, PRSS55, TMEM273, FAT2, HIC2, SCYL1, CFTR, CTTNBP2NL, ARHGAP20, DKK4, PEX26, ADAM30, NEB, CHIA, SLC8A2, TACC3, MRNIP, SNAPC4, CD248, AKAP11, PNPLA7, ANKRD24, SMIM43, RBFA, HROB, MASP1, AAAS, GAN, SLCO1A2, NCAPG2, PCK1, SDK2, B3GNT4, VPS13A, FAM24A, DPEP3, POLK, OR2T3, PTGER3, MAGI1, FOXD1, DACT1, EYS, CSMD3, ANO9, NIPSNAP3B, AFP, GFY, CFAP96, ATRX, COL6A3, HYAL2, ZNF674, VPS13B, TBC1D9B, HEBP2, UMODL1, FLNB, ZNF257, ING1, APBA3, ASPN, CRISP2, SEMA3E, SCNN1B, SKA3, ZNF878, PLSCR1, MMP20, GALNT11, ZBED3, ACBD5, FANCC, PMEPA1, LRRC53, ZNF814, TCF20, MUC17, DNAH17, FCRL5, FAAP20, DNAAF2, DNAH7, KRTAP5-10, DDX42, DDO, ADD2, LYST, C1orf87, SUSD1, NPY1R, PPP1R26, ARVCF, PTPRF, OR51F2, FAM194C, PIGV, RAI14, PPHLN1, SEMA4G, FADS6, OBSL1, ZNF106, MYH8, MAN2C1, COG6, KRTAP1-1, ALKBH3, ANO6, PRDM13, NUP160, ATP2B2, TRIM66, FANCB, CEP250, FAM161B, HMCN1, OXA1L, NEFH, RGP1, NPIPB12, POLR2A, ADARB2, CNTN4, ARRDC1, SVEP1, KRTAP5-1, OCIAD2, ASB15, DGKG, MICU2, TRAFD1, LRP6, RBMXL3, NUTM2B, IKZF2, RFPL4AL1, WNT10B, RUMY4, ATN1, SECISBP2, TBCK, EVPL, MEGF8, BTNL9, CLIC3, GOLGA8N, ACP2, FMO5, PSMB9, CEL, FAM47C, KRTAP10-5, LDAH, IDH1, ATP13A3, XPO7, BRI3BP, NUTM1, KRTAP5-5, SRFBP1, RTCA, GPSM1, ERMP1, KDF1, ELAPOR1, MDN1, PYGM, FAM47A, CKM, ELN, CGN, FOXI2, SLC7A6OS, NBAS, NPBWR2, ZNF609, APOB, TRAP1, SLC38A6, NUP42, KRTAP4-7, APEH, STOX1, FKBP5, FMN1, NOTCH4, SEMA3D, MAD1L1, SUOX, CAPN14, CALML6, DLC1, ATF7IP, SPINK5, FRK, LRRC37A3, HEATR3, MAT2B, SORD, AIRE, PCLO, ST18, CHD3, ADAMTS14, PRB1, SPMIP9, MYBPC1, TTF2, NEDD4, CYP2D6, SPP2, RNF207, NUDT12, CDC6, SHISA4, DNAJC6, USP17L17, KRTAP13-1, OR4K13, TMEM132D, CPZ, OTOG, SCNN1D, CNOT2, PLAG1, DEFB126, CEMIP, KYAT1, DRC1, DOCK5, NES, PNPLA6, KASH5, NUPR2, PROM1, D2HGDH, MYOM3, GPC5, OTUD1, FGFBP1, MOV10L1, MBD2, KRTAP12-2, SYNM, APOBEC3B, NFATC2, TLL2, GPX1, TMEM186, MYH15, UBR4, OR6N1, BMS1, TMX4, CRISPLD2, OPN3, BTBD2, DAAM2, GSDMB, C10orf62, TBXAS1, LCOR, DSG2, UNCX, FBLIM1, NOP14, SLC22A25, LAMA2, CNKSR1, HTRA3, ZNF81, ZSWIM1, ZNF543, TRIM64B, ZNF100, MUC6, ITGA4, TMEM41A, RELT, TLR2, FAM78A, TAS2R31, CISD1, DCBLD2, RETSAT, TMEM11, MLH3, CCDC177, CRACR2A, KIT, TMF1, PPP2R1A, KRTAP5-7, CELSR1, CHEK2, AVPR1B, FASN, CYP2B6, LAMC2, GPBAR1, TP53BP1, IL16, COL20A1, APOBR, ATP5F1D, TLX3, HTR3E, TRIM73, SP8, TBC1D28, SEC16A, CLINT1, NINJ2, MYRFL, MTERF1, SSH3, YJU2, C20orf202, ANXA3, HDGFL2, NRXN1, SLCO4C1, PTX4, RTN4, ZNF804B, CFAP300, MGAT5B, EVA1C, ZFYVE19, ZNF546, MAGI3, ITGAD, ZNF716, MYH3, PABPC1L, HRC, SLC29A2, POTEC, MLKL, RBM25, CLTCL1, ANKRD10, CEACAM16, FCN1, TMC2, KRT78, KLHL30, ADPRH, PCDHB4, SELENOV, FTCD, TRMT2A, ANKRD11, GRM8, GCFC2, ASXL3, VWDE, S100A3, PCNX3, PMEL, ACOT8, CMYA5, CDHR5, CDC14A, NUDC, CELF5, NOX1, CTRB1, DAP, BRICD5, COL5A2, HMX3, OTOP2, MUC21, PRAMEF4, POU6F1, CCDC154, FYB2, SSRP1, FAM180B, IFI30, CYP2A6, ANKRD37, PRAM1, DOCK2, SPAG5, CARD10, HAUS8, DNAH2, KMT5B, NLRP13, CNTNAP3B, RBM14, PUM2, TMPRSS12, AQP12A, C10orf120, FOXL1, SLC35B4, AHNAK2, MAP4K4, PITRM1, CEACAM8, EP300, P2RX7, C6orf132, SPATA19, ALOX15B, ALPG, PCDHA13, PHAX, AACS, PHACTR4, KRTAP10-2, KCNN3, ESPNL, SMG7, SVOP, ERVMER34-1, SPATS2, PLSCR4, PSD2, USP34, DPP8, ARHGAP40, AKAP9, TJAP1, LTN1, TTN, RFC1, EIF3L, SALL4, CCDC198, ADAMTS2, CLEC18B, RNF213, GDPD2, PRB4, SPO11, NKD2, MUC12, VSIG4, ZNF66, WRAP73, DLEC1, ZIC3, IL17RE, OR6B1, SHOC1, ARHGEF12, MDC1, FCGRT, PON3, MNDA, EIF4B, SERPINF1, SH3TC1, KRTAP9-8, CBS, FOXO3, SFMBT2, COL5A1, CIMAP1D, DCHS1, FLNC, ZSCAN29, CUL9, KRT38, GPR84, PER3, KRT6C, INSYN2A, ZNF804A, PPRC1, GAGE2A, MICU3, EP400, PLEKHG4B, ABCA13, EPHA8, MPC2, RGPD3, OR8U1, ATAD2, KDM7A, FNDC1, CCAR2, FOXR1

Column: NIHMS753666-supplement-2.xlsx-pVA07-GENE_SYMBOLS
Genes (1999): KRTAP5-1, LRRC17, NAT10, TRMT11, SIGLEC14, CAPRIN2, LILRA6, GAB2, GRM1, HAUS6, PMEL, MICU2, GPR84, CEACAM16, EIF3L, DKK4, TRIAP1, KDM7A, TENM4, SS18L1, SRRM2, CCL4L2, NOTCH4, FTMT, E2F1, SLC25A21, KMT2B, TRAFD1, PPP1R1B, SLC25A29, SLC4A11, ZNF175, SMIM43, INTS4, WHAMM, MEPCE, C10orf53, MROH2B, GLIS2, ZNF578, MX1, COL5A1, HARBI1, ANKRD36, RELB, ANKRD37, CEP350, GOLGA8O, PDE4D, TPBG, METTL13, CBR3, FYB2, ECEL1, USH2A, C19orf25, CSF3R, OGFR, BLZF1, WDR83, LMO7, ZNF649, RFPL4AL1, COMMD4, C19orf18, LILRA3, TXNDC2, TRIM42, CCSER2, ACBD5, MCC, GZMB, RUMY4, ELFN1, MAML1, CTTNBP2NL, LPIN1, GPSM1, IQCE, ARID5A, ZNF337, TTF2, ANKRD26, HEATR3, KRTAP5-5, EXO5, KRTAP9-1, KDM8, IQGAP2, PRUNE2, CCDC88C, SHANK3, POU4F2, ZNF184, TTC21B, SIGLEC1, ITGAD, GOLGA8A, ADGRB1, LY6E, MAT2B, LXN, MX2, MLLT3, FREM3, PTPRB, ZNF302, INTS1, MRTFB, CEP85L, COQ8A, ZKSCAN8, SON, SLC44A4, GOLGA8N, KIAA1614, VIL1, KRT10, SHROOM4, KIAA0232, ITGA4, DNAH7, KIF19, COL20A1, SSBP4, SCOC, KCNJ12, ECE2, SLCO1A2, PCDHB3, ZNF571, RIN3, RGS12, KMT5A, CHRNB1, PKHD1, DMGDH, TENT5A, XPO7, CEACAM6, EPHA2, OR51A4, ZNF790, FOXR1, DOK7, IGSF9B, CKAP4, PDZK1, BIRC6, KCTD2, SLC22A25, IGFBPL1, NPAT, P2RX7, TMPRSS11D, MEAK7, ZDHHC8, MFGE8, MBD5, HR, PRB2, MYOM3, CILP, SFMBT2, CFAP100, DACT1, MED24, AGAP6, FGD2, IL11, SDR9C7, TIMCC, ZFR2, NLRP13, MOGS, BTN3A3, RBFA, KRTAP10-6, VIPR2, ADAM30, LRP1B, CNTF, GADL1, KLC4, RPL3L, PIK3C2G, TRABD2B, VPS11, RPL14, PRDM9, ABCB1, DBNDD2, SYNM, TBXAS1, SEPTIN6, PHGDH, SETD1B, EIF3A, GDPD2, MUC21, LYST, SPATA31E1, PSD2, ERAP2, POMGNT1, CEL, OR2A4, PHAX, TSHZ1, F3, NUTM2D, GPRC5C, VSIR, ERMP1, ZNF66, DDX49, DSG2, MRPS34, KRTAP10-2, TPSD1, NPY1R, ACOXL, PKD1, CBS, ELN, HP1BP3, DGKZ, H3C1, MOGAT1, PRG4, MTTP, ZNF850, CDHR1, APBA3, CDK11B, LHCGR, CST1, ERBB4, PCDHA1, FCRL5, NBPF1, WDR53, OPN3, TEKT2, ADPRH, PIDD1, PCK1, TMEM132D, XPO6, ATXN7, KLHL30, METTL24, PSMB9, SOX3, FAM24A, KIF26B, FNDC1, ELMO1, TSTD2, ALMS1, OR10H4, TBC1D12, MRE11, SMC4, EP300, SLC33A2, IL4R, USP35, PTPN14, CHST15, KLHL11, IQSEC3, FOXO6, MT3, CALHM1, OCIAD2, PPP2R5C, APLP1, GOLGA6C, CYP4B1, SHOC1, IRX1, GNGT1, NRG2, GJC3, HYDIN, C1QTNF9B, ACR, ROPN1B, PYGM, SCARA5, CTDSP2, ZNF550, DCLK1, GPR39, NFKBIB, CD101, TBCE, PPHLN1, TNS1, ZNF669, TCP11, TRPC7, PTPRF, DNAH1, LAMA5, TAPBP, ZMYM6, C16orf89, ST18, IFI16, PSMD8, TMEM11, CUL4A, ADAMTS14, KLC3, SIPA1L3, ABCG5, IL36R, ZNF674, KRT15, CHGA, CEP55, AIRE, FCSK, CYP2A6, MRNIP, OTUD1, FCHO1, TRIM73, FMO2, VWA5B1, ZNF546, MDH2, SBF1, FAM53A, OR2H1, ABCA13, HAUS8, PCLO, LIX1, CEP164, C6orf132, SPATA2L, VRTN, TMPRSS12, GOLGA6L6, KCNK6, LRTM3, ANKRD11, CARMIL3, SLC3A1, ARSD, ANO10, RIOX2, LRRC37A3, UBR2, GALNT11, ZNF30, ANKRD18B, MUC4, FAAP20, USP34, RRP7A, NOD2, TJAP1, ZNF716, C10orf120, CFAP157, OR2T35, CARS1, CCDC59, LILRB4, UBXN1, UBFD1, RGP1, IKBKE, C1orf94, NBPF15, SECISBP2, KRTAP9-8, UCK1, ATCAY, TOPORS, FLYWCH1, FAM78A, SEC16A, RRP12, LILRA2, IRAG1, PCNT, NUDC, NEB, CKM, VEGFB, OR8U3, GRID1, DAP, MYO5A, ACKR2, PMEPA1, RNF19B, MAD1L1, ITGA8, MAZ, FBXO44, OPN1LW, KRTAP10-4, WDR17, OR51F2, NKPD1, SPRN, CHEK2, VPS13C, TMF1, ANKRD31, NUPR2, DNHD1, NUTM2B, FOXK2, SYTL4, CLCN3, SPATA19, CLCN1, DDX51, AFF3, MANSC4, CNOT12, DNAJC6, PRB4, XPNPEP3, SNAPC4, CPVL, SYCP2, CRNKL1, ITLN1, SMYD3, PITRM1, CLEC4M, OR11H1, ALDH3A2, TCF20, TNFRSF8, GPX1, ZNF878, KRTAP1-1, HARS2, ARHGAP40, C19orf47, ZC3H13, CUX2, POP1, MUC8, MUC7, LTN1, DRD1, GP1BA, NSUN7, KDF1, TBC1D28, IFIT2, CASKIN1, CTSK, KRT18, TTC7A, CHCHD6, SCYL1, SOX1, TNS2, KCTD13, SHISA7, NOMO3, MYH13, CNTNAP4, AACS, ITPKB, ITGAE, GARIN1B, POLR3A, OBSCN, ARHGAP20, CCDC177, NOP9, ADGRG4, PRKDC, LAMA1, SCNN1D, TMCO4, ANKRD10, DLG5, HGFAC, GCFC2, FOXN4, KIT, CACTIN, DCHS1, LOX, SLC51A, DENND2C, PKN1, TACC3, GOLGA8T, ARHGAP33, RNF170, RCAN3, ATXN3, IGFN1, NPHP4, NUDT16, FGD5, PEAK3, KISS1R, DDX60L, HRC, BAAT, SEC24B, FCGRT, DNAH2, OTOP2, CEP290, FRMD4B, CFAP96, POLR1E, GAS2L1, NOTCH1, SH3RF3, CEMIP, TCOF1, CREM, PDZRN4, HSPG2, STK24, TDRD5, PPP2R1A, DGAT1, TREM1, CTAGE15, BPIFA2, PRB1, TRIM22, POTEG, BMS1, SDK2, SENP5, MAB21L4, CHRNA4, C1RL, PEX14, TP53BP1, ATRX, C8orf33, FOXD4L3, FASN, CLASRP, CPXM2, NUP160, ZNF543, ABCA12, TLL2, NFATC1, ZNF71, SLC5A2, PLBD1, MLH3, TRAF3IP2, KRT77, HRCT1, BRICD5, CNTN4, AGBL1, MAGI3, TMEM186, PRSS21, PUM2, RFX1, MRPS23, MIEN1, MAML3, QTMAN, ADAMTS18, CARD14, MAP4K4, SCAF11, ZNF721, MCHR1, MCF2L, MUCL3, SLC1A6, PEG3, WNK4, OR6N1, ZFP1, MCAM, RAPGEF1, ZSCAN29, SUOX, CTBS, ANKRD28, FAM8A1, CCDC71, AP1G2, APOBR, STEAP1, AFP, WEE2, SLC9A3, MBD2, DOCK2, KRT19, FLNB, CYP4A22, ACOT8, CCDC116, PLEKHG5, PTPRG, HRNR, EIF4B, PCDHGA7, BAZ1A, CD163, SLC45A4, VWDE, NABP2, CNR2, REEP6, PCDHB2, MUC12, CSF2RA, CAMKK1, PIGV, PTPRQ, RNF213, EYS, ULK2, SLC22A1, GRM2, CELSR1, SPATS2, FOXD1, VPS41, GLP2R, KBTBD3, FAM20C, FRK, RORC, EPS8L3, OLAH, ASXL2, AVEN, COL5A2, CRISP2, FAM120B, PAH, RBM20, TSPY10, ROBO1, CAPS2, WFS1, SIX1, SHANK1, SEC61B, PFKFB2, INSYN2A, SLC4A8, ZSWIM1, NXF1, ARL8B, CDH4, MUC6, WASF2, TAL1, ZNF620, CD274, EP400, ANKS1A, OR8A1, ITGB2, TTN, SLIT2, FAM216A, HLCS, PROCR, MROH6, LLGL1, ZNF142, PCP2, CXXC4, TRIOBP, HROB, ABCC4, KIAA2013, REEP4, ZNF100, CNTNAP3B, NFYC, PLA2G4C, TNIP3, GAGE2A, EVA1C, NPIPB15, KCNH4, RNASEH2B, ZNF443, RIC8B, HMCN1, ARHGAP4, OR1M1, LRAT, MECR, WIPF3, TM9SF2, CORO1A, SEMA4G, DRD4, DOCK5, H2AJ, ADAM28, FAM186A, CLEC5A, TNRC6C, ZAN, EIF2AK4, ZDHHC11, SCEL, NPIPB5, NUTM1, DENND1A, OR2T3, PIGT, ZNF559, UPK3B, FANCC, TESPA1, CHAT, SLC5A4, METTL18, AP1M2, EVC, MGAT5, KRTAP5-7, NOX1, AKAP13, SCUBE2, MYBPC1, KRT38, MCU, PLIN5, RSPH6A, ZNF708, RALGAPB, DCAF8, PDGFC, ADARB2, DEF8, DDX42, ZFPM2, KAZALD1, BCAN, ALPK3, MTMR8, RGPD4, UTP18, ASPN, NBPF12, CALY, OVCH2, KRTAP5-10, FBXW5, PCDHGA11, ASXL3, FMO3, USP32, CATSPER2, RAD54L, MYH15, WNT10A, CRISPLD2, SPHKAP, ICOSLG, PENK, PRX, ZSWIM4, OR56B4, MUC17, HLA-DQB1, TOR1AIP1, SVEP1, ANGPTL6, VASN, GPBAR1, TPO, LY6G6C, CEP250, DNAH14, CLEC18B, HTRA3, TMEM247, RREB1, MELTF, JMY, KRTAP10-5, NINJ2, PPP1R15A, LMNTD1, LCOR, PCDHB6, RBM25, STOX1, PI4KA, NOMO2, ZNF91, STAB2, CENPW, C8A, PYCARD, SLC16A14, CCDC91, POLR2A, KANSL1L, KRTAP10-1, IL12RB1, NAV1, USP40, KIAA0513, OTOG, CCDC88B, ESX1, MUC5B, SYTL3, PLA2G4E, POU3F4, NINL, DLEC1, TRUB2, FCN1, LOC102724197, CACNA1S, TMEM54, SLC12A7, GSPT1, DGKA, LAMA4, CHIA, BRD10, SRSF4, ANP32A, MUC3A, SLC6A19, ATP13A2, MAN2C1, PRAM1, KRT25, KPRP, ERVMER34-1, C22orf15, VEPH1, RAI14, RNF44, MYH4, LIAT1, ZBTB4, MYRF, FNBP4, GPR150, DNAAF2, RGPD3, ACSL6, SH3TC1, LAP3, ACP2, CDC14A, YJU2, PTPN13, INSL5, GPR137, CDC6, LTBP2, PYGL, AFF2, TAS2R31, RERG, IDH1, MYL3, BCAR3, RSL1D1, ZNF451, TMBIM6, DNAH10, IDS, ZC3H4, TSPY8, ZNF747, OR2T34, NDOR1, NES, ATAD2, TNFAIP1, CLIC3, TRIM64B, BRD2, SPAG5, MAGI1, CPSF3, CEACAM8, PABPC3, POTEC, NCOR2, AGER, VWF, HOMER2, PARVG, ATP1A3, SMARCA4, ATP13A5, ZNF81, SLC35B4, SERPINB8, ZC3H3, OR8U1, CLEC18A, MYH3, PRSS50, ANKRD20A1, ADAMTSL3, COIL, AZU1, FFAR1, IFT122, NPEPPS, CCDC178, ARMC3, SCN4A, KALRN, NLRP10, BNIP5, ADAMTS2, FMN1, FAT1, AQP12A, CIZ1, SYNE2, SYNPO, NDUFV3, DCHS2, PPP1R3A, OR5H15, COL6A3, PDK1, SLC25A41, PCDHA13, HTR3E, LOC102724971, SLC5A3, MTMR2, SEMA3E, SHC2, BPTF, LRRIQ1, CAND2, PPM1G, HLA-DRB5, POTEE, ABI3BP, FOCAD, TBC1D2B, MEFV, SIVA1, ASNSD1, MTBP, ZNF780A, AP4S1, IFI30, KRT6C, AMELY, CANT1, TMEM41A, KRTAP12-2, TIGIT, FZD2, HGD, FOXD3, SLC38A10, ZNF257, NOMO1, FOXE1, DAOA, KRTAP4-7, RAI1, B3GNT4, UBA7, ITGA6, BTNL9, RTCA, TRIM23, COL6A1, STUB1, HIC2, KNDC1, POU6F2, RECQL5, CELA3A, CLCA4, PEX12, APOL1, SLC7A6OS, SLAIN1, DDX24, IQCF3, OXA1L, RANBP17, OR5P3, AFF4, BTBD6, TRAP1, C1orf87, SLC25A36, SLIRP, DCBLD2, PKD2L1, RFNG, NIPA1, RNF114, RBMXL3, CYP2F1, CREBBP, ZNF730, ATP8A2, PLXNC1, PLA2R1, PTTG1IP, MANBA, SPEM1, SKOR1, TSC22D1, LRRC53, CDH2, FLG, FAM47C, BTN3A2, CFAP46, NCKAP1L, FASLG, MUC16, ACTBL2, DUT, NUP210, ANKRD24, DYSF, CCDC150, QSER1, PATJ, CAPN14, TMEM273, OR6B1, ITGAM, WNT6, EFS, NPIPB11, DYNC2I1, CLPS, LAMB1, PNN, SLC4A4, OR52W1, NCAPH, SLC38A6, ZNF804A, TBC1D3G, TPPP2, PLSCR1, PIK3R5, ATP5F1D, DDX31, PDLIM5, MAG, ZIC5, TBP, KRT78, CTRB1, TRAF2, SPP2, CRACR2A, MMADHC, SLC8A2, C4A, PKD1L1, ARHGEF40, EHMT2, ATP12A, ATAD5, FAR2, SCN1A, BRI3BP, LAMA3, NFATC2, ALOX12, MLKL, TCERG1, KRTAP4-3, PNPLA7, ZNF793, PLXNB1, PKP2, PTPRO, ARHGAP27, ADGRG3, SLC7A2, ATP8B3, BNC1, JRKL, NUP205, MMP2, SFI1, TRIM71, TRPM2, NRBF2, PKM, CCDC175, PSD4, TEX15, KRTAP5-4, MUS81, GSDME, P3H3, ZNF205, CCDC40, SP110, RARS2, TEPSIN, AP4M1, CISD1, PCDHA11, TAS2R42, NDUFA6, TRMT2A, NEDD4, NUAK2, PIGP, INF2, KYAT1, GRAMD1C, ZNF664, VCL, AZGP1, VPS13A, IKZF2, MUC22, OR7A17, SPAG17, BCR, GLDC, CMYA5, ACACA, MAGEC1, PPME1, PRRG2, ELAPOR1, TUBA8, DNAH17, LETM2, CCDC154, SLC26A11, AHNAK, USP42, EFHB, EVPL, DLG2, DPP8, CFAP300, TEAD4, LRRC37A, FANCB, TRIP11, VANGL2, MICAL3, CHMP1A, WDR36, HRG, SP8, SRSF12, RFLNB, HAGHL, PAWR, GFY, SVIL, SALL4, GPC5, BMAL2, USP17L17, OR5I1, GOLGA6L10, VPS13B, RIMKLB, PPL, CTSZ, SSH3, PEX26, TNRC18, H3C2, SMARCD1, SP3, HOXA5, HEXA, MIGA2, KIF13B, SYNE1, NSUN4, IL16, GDF11, MSTN, TAS1R2, OR4K13, FECH, MTUS2, ATP13A3, C10orf62, KLHDC4, LMOD1, GOLGA8S, PLCB3, PIK3R6, FAM174A, CC2D2A, DOCK8, LRRK2, SELENOV, CSMD3, DMBT1, ARVCF, DCAF8L2, PARP16, TEC, TRIM66, DDO, ESPNL, SLC6A11, CEP104, TNK2, PCDHA4, CELA3B, SEMA3D, ALS2, UBQLN4, DSG3, REXO1, RTN4, OR4F6, AKAP11, KTN1, MAP3K11, SHISA4, ROBO4, AGAP3, DIAPH1, FOXI2, CASZ1, ZFHX4, KIAA0825, HDGFL2, PRMT3, GLT1D1, SLC26A4, RELT, CLCA2, SCNN1B, NKD2, CDH19, GRM8, HEXD, ERBB2, TMX4, C6, FSCB, ZNF106, SOAT1, CIMAP1D, SH2D7, WWP1, PARP1, PPP1R9B, NPBWR2, PLCXD1, CARD10, AIMP2, TAS2R40, ZCCHC2, TPSAB1, NBPF9, LRP5, CAMKK2, FHAD1, IRF2, ZNF333, CHTF18, VARS1, CUL9, DHX33, PTPRN2, HIRA, ATF7IP, FTO, NBPF14, ALG13, ZNF283, EEF1D, OR4S1, OR10A3, NRXN1, PCNX3, EFEMP2, OR13D1, TBC1D3C, FKBP5, PLEKHG4B, CRYBB3, KRT8, MASP1, TFE3, TYR, DRC4, ASIC4, AIPL1, CHD3, SLC29A2, PDE6C, NBPF10, PILRB, AK2, CD248, RPS6KB2, ALDH7A1, ARHGEF5, DGKQ, SAMD9L, SLC35H1, LHPP, SAFB, GLP1R, FSTL4, SVOP, GPR179, MDN1, HTR3D, VWA5B2, KLK15, WDR41, ZNF236, PCDHA8, DUSP23, SDF2L1, DSG4, RYR3, SMG7, MESP1, TAF1C, SDIM1, NLE1, MRFAP1L1, ASCL1, MGAM, FLNC, RUFY3, MXRA7, ANKLE1, SARM1, MMP11, FAM194C, TNXB, C20orf202, TMC2, PRAMEF4, TPRX1, MTCL2, GTF3A, REXO4, A3GALT2, TRIM3, DAAM2, HAVCR1, PRRC2B, IL17RE, SLC71A1, SPATA31A3, EVL, GGN, PDHX, NRAP, PMPCA, ALPI, FAM90A1, FLG2, DNAH11, SPOCK2, CDYL2, UTRN, TMTC4, ZNF732, LAMC2, ARRDC1, PLSCR4, ATXN1, SLCO4C1, WDR87, MOV10L1, SCAF4, BEND7, SPDYE1, ZNF227, ST6GAL2, RNF40, TMEM128, FGFBP1, MAPKBP1, PARP14, MGARP, ITGB8, SLFN12L, TMEM132B, PRDM13, YEATS2, SERPINF1, ZNF141, DRC1, FUT3, TKT, TRIM56, SLC44A2, SLC18A1, CD7, MON1A, EGFL7, TAS2R38, FOXK1, ZBED3, HHIPL2, RNF207, ARHGDIB, KRTAP4-8, RGS14, DEFB126, ALOX15B, GALNT6, ZNF609, SLC20A2, H2AC4, NUBPL, LZTS1, ITGA3, KRTAP13-1, ADAM21, SLC1A7, FAT4, ERCC4, ARHGEF12, COL6A5, NBEAL1, SH2D3C, NCAPG, NUDT19, TPM4, PER3, MGLL, ZNF560, MCM8, SORD, GRIA4, OR4F17, RP1L1, OR2T2, ZNF814, TUSC3, ZNF155, TLR2, ZNF880, KRI1, TAS2R5, ADAM18, RCC1L, FURIN, FREM2, LRRC37A2, PCDHA9, NYAP2, RCN3, PRRC2C, FCN2, SAMD1, VSIG10L, HELZ, ZBED6, CYP2D6, GOLGA8H, USP17L18, KRTAP6-3, SUSD1, AFAP1L2, PSMB11, GMPPB, STAT4, ARMCX4, KCNC3, BRINP3, CLEC4D, ZNF469, CFTR, TECPR1, EVI5, PBXIP1, PYDC2, PRKRA, ZNF827, ATAD3B, GAN, POLK, HEATR9, CCDC74B, TRAK1, A2ML1, ZFHX3, SORBS1, SPO11, PLIN1, DENND10, RFC1, METTL16, THBS2, MNDA, YLPM1, DEFA5, TM2D3, YIPF3, DSEL, APEH, NOP2, MLXIP, FARSA, SGCD, ESF1, CHRD, ALKBH3, PCDHGA4, QSOX1, OR4L1, PPP5C, MRPL52, OR9I1, SEMA7A, PLAG1, RTL4, NDUFB10, MYRIP, MYH9, USHBP1, CPEB2, OR2F1, CCAR2, ZNF540, VSIG4, PTPRZ1, CFHR2, MTERF1, SDC3, STK40, NIPSNAP3B, GBP5, HLA-DQA1, USF3, TERB2, PMM2, LRRCC1, FBXO16, XAB2, DUSP6, ESYT2, PTGER3, SULT1C3, BRWD1, SSRP1, POU2F1, RETSAT, DGKH, PSG9, SATL1, TALDO1, TBC1D5, HIF3A, LNP1, OR5H2, HIF1A, FTCD, DACT2, ANKRD18A, ADCY8, MEX3B, MADCAM1, VSIG2, DHRS12, KMT2E, WDR4, APOBEC3B, PLIN4, SMLR1, LRRC45, KDM4C, NBPF20, SYBU, SSTR1, F5, HLA-DRB1, PRSS55, ESRRA, CDHR3, PDCD11, ANO6, LRRFIP1, TAF4, NTRK3, UBR4, OR8B2, OR6K2, BMP8A, PRDM12, TBCK, ERICH1, CNBD1, MYRFL, GAR1, CARS2, TBPL2, ZNF587, CBARP, FRMPD1, CDON, ELOA2, GPC1, OCLN, STARD13, PROM1, KCNN3, PNPLA6, MYOM1, EPPK1, FGL1, MEGF8, IRGQ, PTCHD3, TUBGCP6, USPL1, MAP3K21, RPRD2, TYRO3, FMO5, WNT10B, WNK1, GH2, CYP2B6, WDR25, NID1, FAM76A, CGN, FAM47A, GSDMB, DLC1, CCDC198, ZNF618, FOXD4L6, CACNA2D2, CLDN23, DENND5B, OXR1, TRIM72, HCN1, SKIDA1, ZNF541, CDC42EP1, RUSC2, POU4F1, ATG2A, DMRTA2, VGLL3, PEX5, DYNC2LI1, LRP6, SPINK5, PPM1F, CNOT1, TMTC1, CDHR5, STOML2, ACTMAP, DGKG, GSDMC, WDFY4, MDC1, VHL, FRMD4A, SLC27A5, PRAMEF1, IFIT3, FAM161B, SIMC1, TCHH, FAT2, ENPP7, KLHL20, BPIFB6, FADS6, GOLGA8Q, ZDHHC5, MICAL2, ADAM8, KRT79, SLC46A3, TARDBP, CIITA, SRFBP1, SDR42E2, LRGUK, RAPGEF2, ATRAID, MACF1, ARHGEF4, ID4, IBTK, FBLIM1, SRRM5, CLTCL1, PRPF40B, NELL2, UNC119B, HLA-B, MYO1A, ADD2, AAAS, ANXA5, EXOC3L1, PRR21, KRT73, HLA-A, OBSL1, TOM1, PLEKHG4, NCAPG2, RIN2, NAALADL1, WRAP73, UNCX, ATP2A3, AGR2, MGAT5B, MYO9B, ANXA3, CEP192, SIRT5, AKAP9, ITGB1, ENDOD1, ANHX, RASA2, AGAP5, APOA4, S100A9, FBN3, BTBD2, AP5Z1, RBP3, RGS1, SMC2, FOXD4L5, TPH2, HEBP2, FAM180B, SIGLEC5, PON3, AHNAK2, RTKN2, TRIP13, SFT2D3, ARMH4, SUPT6H, ZNF534, NEFM, APRT, ZFYVE19, VSX1, NUP42, MSMO1, OR6C4, ASPH, SMAD4, SAAL1, AMIGO1, OR5B3, THOC1, SOX21, LIG4, OFD1, PCNX1, VWA3A, FGG, ANXA10, DLX6, RRBP1, PCDHB4, PRAMEF2, PPP1R26, SP140L, QTRT2, C3orf52, ANO9, FCF1, EIF3B, ZNF93, KMT2C, TPK1, CNOT2, SLC2A4RG, ZNF235, PABPC1L, AEN, REEP2, CLBA1, ENDOV, SART1, CHD8, MICALL2, PDXDC1, CCDC81, SEMA4B, UMODL1, CORO1B, NUDT12, ATN1, SLC40A1, CALML6, PCCA, BRD4, EPHA8, RTRAF, SOX9, CPOX, MAFA, ZDHHC19, WDR81, RGL3, PRDM2, PSG8, LDAH, ANPEP, CPZ, TMPRSS2, LACC1, GARIN4, HABP2, SGCE, ASPM, PLEKHH1, SSTR5, SPTBN5, HYAL2, PLBD2, GPR83, RIMBP3, PRR23D1, NOP14, OR52B2, ZNF804B, RDH8, ARHGEF28, S100A3, ZXDB, PGK2, RBM14, TTF1, ZFAT, CFAP43, CLINT1, RBFOX2, COPZ2, SELENBP1, GHRHR, PTX4, SKA3, ZNF629, CNTNAP3, POLG, ING1, FBXO32, TLL1, PCSK4, MUC19, SLC2A4, MICU3, AAR2, NACA, ATG7, AR, NEFH, ATP2B2, MLH1, CELF5, KLLN, TMEM145, IRF5, ZIC3, CCR9, OTULIN, COL21A1, SPTA1, CCNJ, KRT86, RAPGEF6, FOXO3, KMT5B, MMP20, SPMIP9, DACH1, PCDH12, AVPR1B, CNKSR1, MYO9A, NKX2-8, POU6F1, MYH8, MAN1A2, DPEP3, OR5AC2, ITGA7, PHACTR4, LSMEM1, FSCN3, D2HGDH, HTT, TLX3, ARHGAP23, SMARCA2, LRFN1, PPIC, ARHGAP5, FCGBP, PIK3CG, FOXL1, KLK9, NBAS, PPRC1, IDH3A, ALPG, PCM1, CTAGE8, SLC9B1, ZNF181, PRXL2A, MPC2, TOP2B, PFKFB3, RSRP1, GGT6, DZANK1, ZNF701, DTNB, APOB, CAPNS1, SPATA20, SLC36A2, ZNF658, PPP1R14A, SMG1, KCNK15, DSPP, PBDC1, CCDC163, KAT2B, NBPF6, KASH5, OTOA, ASB15, ZNF284, LGALS12, PCSK5, SEZ6L, CSHL1, GPRC6A, BRCA1, MATN4, MEIS3, LAMA2, GPD1, TBC1D9B, CYB561D2, BRD1, CTDSPL, TRIM4, ZNF37A, HMX3, COG6, PAGE1, SPTBN2, CLDND2, DDX20
